Source: Rummagene, which extracts columns of genes from supplementary tables. Genes are given as human symbols even where the study used another organism, and not in the table's order.

Genes (105): A4GALT ALDH8A1 ATP5F1C ATP5MC3 ATP6V1D ATP6V1G1 BCAP29 BEGAIN CALR3 CAPZB CCNH CLEC3A COPS3 CYSLTR2 DDX4 DNAJC15 DTD1 DYNLT1 EEF1B2 EIF2S3 ENO1 FBXO7 FNTA GLIPR1L2 GLT8D1 GNG4 GOT1 GRIK2 GRPR GTF2A1L H2AZ1 HAUS2 HOXA11 HSP90AA1 HSPA4L HSPE1 HYCC1 IDI1 JPT1 KIF24 LDHB LHX6 MLF1 MRPS17 MT4 NDUFA2 NDUFAF4 NDUFB10 NDUFC2 NEMF NF2 NFU1 NME2 NME5 NMUR2 OTX2 PARP12 PAX6 PFKP PLK2 PPID PSMC2 RACK1 RIC3 ROPN1L RPL11 RPL15 RPL21 RPL29 RPL30 RPL32 RPL35 RPL35A RPL4 RPL8 RPL9 RPS14 RPS15A RPS21 RPS24 RPS3 RPS7 RSRC2 RTF2 SDR42E2 SEC13 SKP1 SLC10A2 SPATA17 SPC25 SRSF7 SUGT1 SYCE3 SYCP3 TEKT1 TH UHMK1 UQCRFS1 VBP1 VDAC2 VMA12 WEE1 ZC3H15 ZPBP ZSWIM7
Column: mmc3.xlsx-Table_S3-Unnamed_1

Genes (53): A2ML1 ABCA13 ACCS ACE ACSL5 ACSL6 ALG9 ALPK2 CA10 CCDC80 COL6A3 CRYZL1 CYP2W1 DDAH1 DIO2 DPP7 ELOVL3 FAM151B FAM81B HACL1 HNMT HSD17B11 ICOS IGF2 IL12B KLF15 LDB3 LRP11 MMP23B NLGN3 NTN3 PARD6B PDZK1IP1 PMP22 PPFIBP2 PPP2R3B PSMC3IP PTPRT QPCT RCAN1 ROPN1L SDC2 SERPINI1 SFTPA1 SLC16A3 SRGAP1 STK17A STK35 SYT6 TAF1B TBX22 TMSB4X TNIP2
Column: mmc3.xlsx-Table_S3-Unnamed_3

Paper: PMC10563059
